Gene lists read by software from the paper's tables and supplementary files (Rummagene). Names were converted to human gene symbols, whatever the organism studied; row order is not kept.

Genes (7): ADAMTS4, ADAMTS5, GAPDH, MMP13, MMP3, PTGS2, TAB3
Column: AMS-17-2-80948.nxml--Gene
Caption: U6 served as internal references. The primer sequences for the genes are available in **Table I**  Primers for the clone and RT-PCR of genesmiR-16U6Collagen IIAggrecanCOX-2iNOSPGE-2MMP3MMP13ADAMTS4ADAMTS5GAPDHTAB3

Paper: PMC7959018
